Paper: PMC7292364
Gene lists read by software from the paper's tables and supplementary files (Rummagene). Names were converted to human gene symbols, whatever the organism studied; row order is not kept.

Column: pone.0232603.s001.docx-1-1
Caption: assays have been described previously. [18, 19] All details are furthermore provided in the **S1 File**  (DOCX)  Click here for additional data file
Genes (6): ENPP3 NDUFA5 NDUFA6 NDUFB4 SEMA4D TWF1
